Paper: PMC13581265
Gene lists read by software from the paper's tables and supplementary files (Rummagene). Names were converted to human gene symbols, whatever the organism studied; row order is not kept.

Column: v1.xml-Table_2-Gene
Genes (7): AGBL1 DDX10 E2F7 LTBP1 NCOR2 OR4E1 POLDIP3
